Paper: PMC10548552
Source: Rummagene, which extracts columns of genes from supplementary tables. Genes are given as human symbols even where the study used another organism, and not in the table's order.

Column: v319.xml-Table_1-Traits
Genes (66): PMS1, HTR2A, NXF1, TINAG, SLC25A42, TMEM117, ABCC4, CDC73, CACNA1H, THY1, CD80, FAM241B, ADH7, FOSL2, GBE1, ALG10B, ORC5, GPNMB, PLEKHG1, NRXN3, TLL2, APP, MMP3, DCC, TIMD4, ZRANB3, MACROH2A1, ARAP2, ALK, SOX6, PGBD5, ENPP1, SMARCA4, DDX1, ULK4, SLC24A4, RSPO3, PDE3B, MLC1, PRKCA, HLA-B, C21orf91, COL1A2, PLPPR1, APOC1, SV2B, IPO7, CDH2, MGST1, FTO, KCNJ2, PRC1, PBX3, NCOA1, ALDH1A2, ANAPC5, LARGE1, ERICH6B, AGMO, KIF5A, SLC44A1, KRT80, YWHAZ, SSX2IP, CREB3L2, WARS2
